Paper: PMC13683283
Source: Rummagene, which extracts columns of genes from supplementary tables. Genes are given as human symbols even where the study used another organism, and not in the table's order.

Column: 43556_2026_602_MOESM1_ESM.docx-1-Cytokine_name
Genes (6): CCL11 CCL2 CCL3 CCL4 CCL5 CXCL10

Column: 43556_2026_602_MOESM1_ESM.docx-1-Cytokine_name_2
Genes (7): CXCL8 IL4 IL5 IL6 IL7 IL9 VEGFA

Column: 43556_2026_602_MOESM1_ESM.docx-2-Gene
Genes (6): CCL18 CD274 GAPDH IL1B MRC1 S100A8

Column: 43556_2026_602_MOESM1_ESM.docx-2-Protein
Genes (5): CCL18 CD274 GAPDH MRC1 S100A8
